Gene lists read by software from the paper's tables and supplementary files (Rummagene). Names were converted to human gene symbols, whatever the organism studied; row order is not kept.

Genes (11): HSPA12A, HSPA12B, HSPA13, HSPA14, HSPA1A, HSPA4, HSPA4L, HSPA5, HSPA8, HSPA9, HSPH1
Column: ECE3-9-6968-s005.xlsx-Table_S3-Unnamed_1
Caption: was proposed, which involved 14 PsHSP70/110 proteins interacting with each other (Figure 6; Table **S3**)  Click here for additional data file

Paper: PMC6712388
